Paper: PMC11582632
Source: Rummagene, which extracts columns of genes from supplementary tables. Genes are given as human symbols even where the study used another organism, and not in the table's order.

Column: 41598_2024_Article_80117.nxml-Table_1-Symbol; 41598_2024_80117_MOESM1_ESM.pdf-0-Unnamed_0; 41598_2024_80117_MOESM1_ESM.pdf-0-Unnamed_1
Genes (6): GRAMD1A, GRAMD1B, GRAMD1C, GRAMD2A, GRAMD2B, GRAMD4
